Source: Rummagene, which extracts columns of genes from supplementary tables. Genes are given as human symbols even where the study used another organism, and not in the table's order.

Genes (21): CD14, CD19, CD2, CD34, CD4, CD40, CD44, CD59, CD68, CD74, CD80, CD86, CR2, DPP4, FCER2, FUT4, HSPD1, NGFR, PTPRC, SPN, THY1
Column: 5363.nxml--Unnamed_0
Caption: (Fig. 2 a), whereas CD34HPC cultured over CD40L L cells revealed small clusters of **1**  Comparative Phenotype of CD40 versus GM–CSF/ TNF-derived DCCD1aCD2CD4CD14CD15CD16CD19CD20CD21CD23CD26CD32CD34CD40CD43CD44CD45CD59CD68CD74CD80CD86CD90Pan-CadherinNGFRHSP60MHC class IIMHC class Irel-BPhenotype of CD40-derived DC, comparison to GM–CSF/TNFderived DC. 104 DC harvested at day 14 were deposited onto BioRad slides to perform immunostaining. Culture conditions, preparation of cells, and staining procedures as described in Fig. 2. For intracytoplasmic staining, saponin at 0.33% in PBS was used throughout the staining protocol. Cells were scored as positive when a clearer and stronger staining than that of control antibodies was observed. Reactivity with the different antibodies tested was scored as (−) negative, (±) weak, (+) modest, (++) intermediate, to strong (+++), based on staining intensity. In addition, (sb) indicates reactivity only with a subset (<50%) of the DC.

Paper: PMC2196112
